Paper: PMC12037628
Source: Rummagene, which extracts columns of genes from supplementary tables. Genes are given as human symbols even where the study used another organism, and not in the table's order.

Column: fncel-19-1553658.nxml-Table_1-Gene
Genes (16): AP4B1 AP4M1 AP4S1 ATL1 C19orf12 CYP2U1 FA2H PLP1 PNPLA6 REEP1 SPART SPAST SPG11 SPG21 SPG7 ZFYVE26
